Paper: PMC12207491
Source: Rummagene, which extracts columns of genes from supplementary tables. Genes are given as human symbols even where the study used another organism, and not in the table's order.

Column: pnas.2426339122.sapp.pdf-0-Target
Genes (6): CD46, DAXX, HIRA, IFI16, PML, PMP22

Column: pnas.2426339122.sd01.xlsx-Top100_Markers_Alra_WT_LPKO_Clu-gene
Genes (592): ABCB9, ABHD6, ABLIM2, ABTB2, ACKR3, ADA2, ADAM28, ADGRE2, ADHFE1, ADRB1, ADTRP, AFF2, AGRN, AIF1L, AJM1, AK4, ALDH7A1, ALOX12B, AMIGO2, AMZ1, ANGPT2, ANKRD13B, ANLN, ANO7, ARHGAP11A, ARHGEF39, ARMH1, ASAP3, ASF1B, ASPM, ASRGL1, ATP6V1C2, ATP8B1, ATP9A, AURKB, B9D1, BATF2, BCAR1, BCL2L10, BCL9L, BEST1, BFSP2, BIRC5, BSPRY, BTBD19, BUB1, BUB1B, C12orf42, C15orf62, C18orf54, C19orf38, C1R, C1orf53, C21orf58, C2orf81, C6orf52, C8orf89, CABP4, CACNA1A, CALD1, CASKIN2, CASP5, CCDC110, CCDC121, CCDC144A, CCDC146, CCDC15, CCDC150, CCDC180, CCDC24, CCL5, CCNA2, CCNE1, CCNE2, CD200R1, CD274, CD68, CD72, CD96, CDC25A, CDC42EP5, CDC45, CDC6, CDCA2, CDCA5, CDCA8, CDHR3, CDK1, CDKN3, CDNF, CEACAM1, CEBPD, CELSR1, CENPE, CENPF, CENPO, CENPS-CORT, CEP126, CEP15, CEP55, CERKL, CETP, CFAP46, CFAP54, CHAF1A, CHAF1B, CHN1, CHPF, CHST15, CHTF18, CIP2A, CIT, CKB, CLCN4, CLEC11A, CLEC4A, CLIC3, CLSPN, CNKSR1, CNKSR3, CNOT12, CNR1, COBLL1, COL11A2, COL16A1, COL24A1, COPZ2, CPA3, CPM, CPQ, CR1, CRB2, CRIM1, CRPPA, CSF1, CXCL16, CXCR4, CYP46A1, CYRIA, DBNDD1, DCBLD1, DDIAS, DDX60L, DEPDC1B, DGKG, DGKH, DIAPH3, DISC1, DLG4, DLG5, DLGAP5, DLK2, DLL3, DNAJC25-GNG10, DNASE1L3, DOCK6, DRC11, DRC4, DSCC1, DST, DTL, DYNC2H1, E2F1, EBI3, ECT2, EHD3, ELL2, EME1, ENAH, ENG, ENPP1, ENPP2, ENPP5, EPB41L4A, ERCC6L, ERN1, ESCO2, F12, FAM177B, FANCI, FBP1, FBXO16, FCGBP, FCRL1, FCRL2, FCRL3, FES, FEZ1, FFAR1, FGF7, FGF9, FGR, FIRRM, FLVCR2, FNBP1L, FNDC3B, FOSL1, FOXM1, FSCN1, FUT4, FXYD1, FXYD7, GAB1, GAL, GARIN2, GGH, GIMAP1, GIMAP4, GIMAP5, GIMAP6, GIMAP7, GIMAP8, GINS1, GINS2, GJB2, GLB1L2, GLRA3, GNA15, GPM6A, GPR18, GPR35, GPR82, GPRASP1, GPRC5C, GPRIN1, GPRIN3, GRAMD1C, GSTM4, GTSE1, GYPE, H3C11, HAPLN3, HAVCR2, HBQ1, HCRT, HECW2, HES4, HES7, HMGB3, HMMR, HMOX1, HPDL, HROB, HSBP1L1, HSD11B2, HSPA1L, ICA1, ICAM1, ICAM5, ICOSLG, ID2, IDUA, IER3, IGF1, IL12RB2, IL17RC, IL18BP, IL32, IL4I1, IPCEF1, IQCN, IRS2, ITGB3, JADE3, JAM2, KCNA3, KCNG2, KCNJ12, KCNS3, KHDRBS3, KIF11, KIF15, KIF24, KIF2C, KIF4A, KIFC1, KLF1, KLF2, KLHL33, KMO, KNL1, LAMA5, LCA5L, LCK, LCN8, LCP2, LFNG, LGALS1, LGALS3BP, LGALSL, LHFPL5, LILRA4, LILRA5, LILRB2, LIMS2, LKAAEAR1, LMO2, LMOD3, LOC102723407, LOC102724971, LRP2BP, LRRCC1, LRRD1, LRTM3, LSMEM2, LTA, LTC4S, LY6G5C, LYZ, MAFF, MAN1C1, MANEAL, MAP2, MAPRE3, MARCHF1, MARVELD1, MCM10, MELK, MEST, MEX3D, MFSD2A, MFSD2B, MGLL, MID2, MILR1, MIXL1, MKI67, MMP11, MMP17, MREG, MS4A14, MSS51, MT1F, MT1G, MT1H, MT1M, MTFR2, MUC12, MYBPC1, MYL4, MYO15B, MYO1B, MYO7B, NAV2, NCAPG, NCAPG2, NCAPH, NCKAP5L, NCR2, NCS1, NDC1, NDC80, NEB, NECAB1, NECTIN1, NEIL3, NFATC4, NFE2L3, NHLRC1, NINJ1, NKX3-1, NLRP11, NOD2, NOL3, NPDC1, NPL, NPW, NR3C2, NR6A1, NTNG2, NUAK2, NUDT10, NUF2, NUGGC, NUSAP1, OIP5, OMG, ORC1, OTOF, OXCT2, OXT, P2RY11, PAK6, PBK, PCED1B, PCGF2, PDE6G, PEAK3, PEBP4, PHLDA2, PIGZ, PIK3R6, PILRA, PKMYT1, PLK4, PLPPR2, PLSCR3, PLTP, PLXND1, PNMA5, PNPLA7, POC1A, POLD1, POLE2, POLQ, POMGNT2, PON2, PRC1, PRDM1, PRDM8, PRICKLE1, PRKAR2B, PROSER2, PRR18, PRR22, PRRG3, PRRG4, PRRT3, PSMC3IP, PTAFR, PTPRO, PWP2, RAB37, RAB3D, RACGAP1, RAD51AP1, RAD54B, RAP1GAP2, RBFOX2, RDH10, RECQL4, REXO5, RGL4, RGS16, RHOBTB2, RHOU, RHOV, RNF144A, RNF207, RNF208, RPL39L, RPS4Y2, RPS6KL1, RRM2, RSAD2, RTN2, RUFY4, RWDD2A, S100A1, S100A2, S100A9, SAMD4A, SCARF1, SCIN, SCML2, SCML4, SDCBP2, SDK2, SDR42E2, SELPLG, SEMA4A, SEMA4C, SERHL2, SERPIND1, SGPP2, SHCBP1, SHISAL2A, SIGLEC14, SIGLEC6, SIRPA, SKA1, SKA3, SLA2, SLC12A5, SLC15A2, SLC16A11, SLC16A9, SLC25A10, SLC27A4, SLC2A5, SLC44A1, SLC6A16, SLC8A3, SMAD7, SMARCD3, SMKR1, SMPDL3B, SNED1, SNX22, SNX30, SNX32, SOBP, SOWAHD, SOX30, SPACA9, SPAG5, SPC24, SPC25, SPINT1, SPNS2, SPNS3, SPOCK2, SPON2, SPR, SPRED2, SSTR2, STIL, STK39, STMN3, STX1A, SUV39H1, SYCE1, SYT5, TAGLN, TBKBP1, TCF19, TEDC2, TEX29, TIMD4, TIMP2, TK1, TK2, TLE1, TMCC3, TMEM140, TMEM201, TMEM204, TMEM217, TMEM237, TMEM37, TMEM38A, TMPRSS13, TMT1A, TNF, TNFAIP2, TNFRSF1A, TNFRSF4, TNFRSF9, TNFSF14, TNFSF4, TONSL, TOP2A, TPX2, TRAF1, TRAIP, TREML2, TRIB1, TRIB2, TRIM47, TRIM54, TRIP10, TRIP13, TRPM2, TSPAN4, TSPOAP1, TTC24, TTC8, TTK, TUBB2B, TUBB4A, TXNDC5, TYROBP, UCHL1, UHRF1, VASN, VSIR, VWA5A, WDR62, WDR90, WDR91, WHRN, WIPI1, WNT16, WNT7B, WWTR1, XKR9, XRCC2, XYLB, ZBP1, ZBTB32, ZC3H12C, ZGRF1, ZNF215, ZNF233, ZNF367, ZNF425, ZNF467, ZNF492, ZNF532, ZNF853, ZNF860, ZWINT
